Paper: PMC9678582
Gene lists read by software from the paper's tables and supplementary files (Rummagene). Names were converted to human gene symbols, whatever the organism studied; row order is not kept.

Column: medi-101-e31013.nxml--Abbreviation
Caption: Using all proteins (proteomic analysis: n = 3**2**)  OPLS-DA regression of group membership (CWP or CON). The most important plasma proteins (i.e., VIPpred > 1.5) are presented in alphabetical order. Numbers of proteoforms are reported together with mean VIPpred and mean p(corr). A positive p(corr) indicates higher levels in CWP. Characterisation is in a pain-immune-nociception context. Proteins in bold are from the panel of 92 inflammation-related proteinsEIF4EBP1/4E-BP1SERPINA1SERPINF2AHSGA2MAPOA1AXIN1CASP8CCL20CPF13BC1RC3CFBCFIFGGFCN3GSNHPHPXIGHA2LIFRPLGTFSIRT2STAMPBTGFATTRTNFSF12GC
Genes (27): A2M, AHSG, APOA1, AXIN1, C1R, C3, CASP8, CCL20, CFB, CFI, CP, F13B, FCN3, FGG, GC, GSN, HP, HPX, LIFR, PLG, SERPINA1, SERPINF2, SIRT2, TF, TGFA, TNFSF12, TTR
